Paper: PMC12579162
Gene lists read by software from the paper's tables and supplementary files (Rummagene). Names were converted to human gene symbols, whatever the organism studied; row order is not kept.

Column: MCO2-6-e70446-s001.docx-1-Gene_symbol
Genes (14): GAPDH, ALDH1A1, SNAI1, ZEB2, CD44, MYC, PHB1, HK2, CDH2, MMP9, PROM1, PHB2, SNAI2, VDAC1
